Source: Rummagene, which extracts columns of genes from supplementary tables. Genes are given as human symbols even where the study used another organism, and not in the table's order.

Genes (36): CKB PCGF3 TMT1A FHL3 RBCK1 CETP PAQR7 NICOL1 TMEM63B SLC71A1 IFI6 P4HB SIRT1 UPF1 PGAP6 MKRN2 POFUT2 DPM2 SLC48A1 DPYS TRAF7 CBX7 DUSP14 ANKRD9 LMAN2 ARHGAP4 RBPMS2 SZRD1 CRYBB1 GMCL1 ABCD1 SH3GL1 CCL3L3 POR CPT1A CASP2
Column: mmc1.pdf-50-Transcripts_Elevated

Genes (28): PPP1R18 RNF44 SAMD14 MAU2 PPP1R16A JOSD2 IFITM2 PLD3 PIP4K2C ERFE GLTPD2 WFDC1 PELO PTP4A3 DMWD CD37 CEL SLC35A4 TNPO2 TMEM94 DHRS13 NDUFB5 MAN2A2 MAPKAPK3 PLXNB3 CDHR1 UQCRC1 PKD1
Column: mmc1.pdf-50-Transcripts_Acutely

Genes (25): FABP4 FAM216A ANKRD28 TBC1D31 ANXA2 TNIP3 RPS29 NRDE2 HGD COPS4 SSBP1 WARS1 TDG GPCPD1 PXK FCMR GARRE1 SMIM36 HLA-DRA FREM3 BMP8B RGS2 RCN2 CRIP2 RASAL2
Column: mmc1.pdf-50-Transcripts_Decreased

Genes (35): ADCY3 GPI CNTROB FAM89B NDRG3 ROGDI PDAP1 PPP2R1A HMGA1 ISG15 AVL9 DMPK ACADS TTYH3 RMC1 SGSM3 SLC45A3 NID1 LDLR MICALL2 SH3KBP1 APBB1IP RBM4B UCK1 SNX9 DLGAP4 MED15 ACAP3 LAMB2 FBXL18 SMIM12 CCDC57 ACCSL LGALS3BP CHID1
Column: mmc1.pdf-51-ENSG00000113758

Genes (21): ASCC3 UGGT2 MTIF3 ATE1 FKBP1C ME1 STAG1 ZNF568 SCRN3 SECISBP2 MYO9A MYO16 PDCD4 APPL1 CDC42SE2 SSBP2 SAP30BP AMD1 CNST TM2D1 NEDD1
Column: mmc1.pdf-51-ENSG00000270788

Genes (31): TAPBP SH3GLB2 MAF1 WHR1 BSG EHBP1L1 MPND UBE2C PIGS SLC39A1 HCFC1 RSPH9 CD151 CPQ ZC3H7B RNH1 LY6E ATP9B ALKBH7 PPCDC RASSF1 MXD4 ATXN2L IFITM3 NUP58 SLC35B4 PPP6R1 SUMF1 CUEDC2 GCKR CLDND2
Column: mmc1.pdf-52-ENSG00000087152

Genes (20): ZNF721 RPS4X RPL34 ZNF235 FBXO48 MTIF2 DUT DDX5 TIAL1 ADH5 NHERF2 PSMA4 TAOK3 SETDB2 ELMOD3 NUP210L DHX38 TNNT3 DUOXA1 RPS3A
Column: mmc1.pdf-52-ENSG00000117245

Genes (32): MCRIP1 SLC2A14 TMEM250 SNAPC2 ZNF346 PER2 TBC1D9B TYROBP ZMIZ2 AIP SLC25A11 ARID3B TRIOBP UNC79 ICAM5 MAN2C1 SLC66A2 MAP4K2 FADS2 MAOB EFEMP2 FBXL15 PNPLA2 ORAI3 SDF4 MAPK3 RNF24 NUDT22 ALDOA PXMP4 JAK3 SLC25A1
Column: mmc1.pdf-53-ENSG00000100105

Genes (22): UBE2F DYNC1I2 DYNLL1 MYL12A AHCTF1 EPAS1 AP1G1 CEP350 FAM107A SIK2 SKIC3 ZNF33A LARP7 WBP11 TPP2 TM2D2 HOOK3 PHF14 G0S2 FTO TCEAL8 ZNF24
Column: mmc1.pdf-53-ENSG00000006459

Genes (32): NCBP3 AGPAT3 THOC3 ABLIM3 MT1X MIB1 PPP1R15A DGKZ NUCB1 ITGA2B YKT6 CSNK1D CYTH2 POLD4 E2F1 MYO1C DCAF11 RNF213 TMOD1 SRA1 FBXW5 HDLBP STAC LRP10 CDK16 H2AC13 DMTN GPR137 TCF25 LRPAP1 P2RY14 IFITM1
Column: mmc1.pdf-54-ENSG00000165458

Genes (30): DHCR7 NCKIPSD G6PD AHR MYL9 HPCAL1 HDAC7 ZNF552 ASCC2 INAFM1 DLAT ALDH16A1 PRAF2 PHRF1 HBG2 S100A10 UBE3B QSOX1 JMJD8 NINJ1 PIP5K1C ICAM2 ANKRD34B TCTA MGAT5 ATP6V0D1 CTSA PKN1 COTL1 SIAE
Column: mmc1.pdf-55-ENSG00000281358

Genes (24): RBM43 PHACTR1 RPL5 SKP1 SUMO1 ZBED11 PEX3 FABP5 PLSCR1 RPS12 IRGQ HNRNPK RAB8B SPIN4 LIMS2 TMEM236 LYST UNK B4GALT6 ELF1 STX2 INMT ZNF451 ANKRD12
Column: mmc1.pdf-55-ENSG00000196205

Genes (33): ABHD17A GPAA1 CLEC11A ABHD12 PSMF1 NUDT4 VAMP2 MAGIX GIPC3 OTUD5 NIP7 LIG1 MTCH1 SLC11A2 GBA1 KIAA0232 CTSZ GP9 CTSD AKIP1 MDH2 GFUS CSK TJP2 KMT2A ENTPD6 POMC SMG5 TRADD PINK1 GP6 COMTD1 GMIP
Column: mmc1.pdf-56-ENSG00000060558

Genes (23): RPL31 RPS20 ANKRD55 MKKS RPL37 MSANTD3 TAB2 BEND2 COMMD6 DNM3 MFF PCDH9 LARP1B FAM133B YWHAE MED12L TUBA4B DPYD NBPF3 SEPTIN11 SKAP2 TMEM45A FAM204A
Column: mmc1.pdf-56-ENSG00000263823

Genes (33): CRAT PSAP ATP6V0B CLPTM1 PGPEP1 B3GALT4 ANK1 MGRN1 IL17RA NECAB3 HPSE GRN SERPINE1 NDUFS7 FAAP20 NDUFS8 ST3GAL4 TBCB SLA2 PRKCSH ABAT RRAS LOXL3 DAP ACTG1 TOLLIP KLC4 ACOT7 ZER1 STRIP2 ASPHD2 SRF DESI1
Column: mmc1.pdf-57-ENSG00000269958

Genes (24): RNF8 ATP5PF SMAGP CXCL8 ST3GAL6 CTNNAL1 HEMGN TNRC6C WASHC1 AKIRIN1 RIPOR2 OCIAD1 RPL6 MYL12B HSBP1 CCDC18 ARL6IP5 RAB6D ZNG1F ALOX5AP ST7L EAPP CFD RPL23
Column: mmc1.pdf-57-ENSG00000259699

Genes (30): NR1H2 MED10 MZT2B U2AF1L4 M1AP TAX1BP3 SIRT3 ENTPD5 TMEM80 AKAP8L PRKAR1B TRAF6 ZNF585A PON2 GSS CUTA PI4KA COL10A1 SFXN3 LHFPL6 SHISA5 RHOF POFUT4 CCM2 EMILIN1 ZNF641 RAC2 PSMD9 EGFL7 HMG20B
Column: mmc1.pdf-58-ENSG00000147118

Genes (23): RPL7 UBAP2 ATP6V1D XAGE2 GOLGA8R H4C9 NACA NCOA4 CCDC191 MMP28 SEC31A WASHC3 RPS18 SACM1L PURB FUBP1 STK4 UQCRH ANXA1 SEPTIN7 RSF1 SNRPD2 NFATC3
Column: mmc1.pdf-58-ENSG00000018510

Genes (33): GUK1 CAMTA2 WDR20 XYLT2 CST3 TMEM160 AQR AKR7A2 ARHGAP1 PTGER3 POTEE POTEJ CMTM7 DIRAS1 SCAMP2 UBA1 ECH1 TPI1 CCL3 MFSD2B CTNS CLN6 TYK2 NDUFA13 TIMP1 ARPC1B GPC5 FCGR2A LAGE3 PTGES2 CSGALNACT2 ATP5F1D DPPA4
Column: mmc1.pdf-59-ENSG00000095059

Genes (35): SHC1 ATP6V0A1 MBD6 HSPB1 RIC8A GRAP2 SYVN1 ADI1 CORO1B SIGIRR DOK1 FLOT2 ECM1 MFSD12 KLHDC8B ZDHHC12 PPP1CA CCND3 BSDC1 NAA60 PPP1R3F ZNF787 HCFC1R1 TXNDC5 CCDC85B ZNF302 TBL1X PTPA TBC1D13 ADM TYMP DCTN2 SAXO4 DPP7 GRB2
Column: mmc1.pdf-60-ENSG00000127838

Genes (32): OSBP2 NELFB FAXDC2 P2RX1 RHOG PDLIM7 UBE2I RELL2 HFE LAPTM5 SRPRA FADS1 GIPC1 DOLPP1 PPM1G FXYD5 PLOD1 NRBP2 NDUFS2 TANGO2 PRMT2 TGFB1I1 CRELD1 STK40 STUB1 CTSC GMPR ADPRS SOCS2 PIM1 LIN37 TMEM120B
Column: mmc1.pdf-61-ENSG00000185883

Genes (28): UQCRB PXT1 CDK11B NEDD9 THOC7 RAB11A ZPR1 TXN NAPB STX1B CD2AP NCBP2L RPL39 YTHDF2 SNAP23 RPL21 TMEM68 DNAJC2 VDAC3 NDUFS5 UBXN2B BTN3A3 SREK1IP1 TAX1BP1 RPL18 ANKRD34A TRAM1 RECQL
Column: mmc1.pdf-61-ENSG00000170653

Genes (38): ACTB ENTREP3 TRPM4 TESK1 MEA1 VPS11 TRAPPC5 TBXA2R TGFB1 NUDT16L1 ARPC1A MITF IKBKG CDIP1 COX20 NAGA ESAM RGP1 HLA-C RAB5IF SPATA22 PACS1 ACTR1A H4C4 DYRK1B TUSC2 IDH2 GGT1 CMTM5 ABCC3 ACTN1 MAFG MTERF4 DBNL VPS4A NKIRAS2 HDAC1 TXLNA
Column: mmc1.pdf-62-ENSG00000239570

Genes (23): ATP5F1C RPS25 SLMAP GGTA1 MAN1A2 YPEL5 PSIP1 SSR1 RAB10 RPS24 LRRCC1 RPL11 OGA SEC62 DEK RBX1 ATP5MGL PPP6C C1orf52 CSPP1 TTC33 DNAH7 MAP4K5
Column: mmc1.pdf-62-ENSG00000132963

Genes (35): PEDS1 EPOR CD82 ORAI2 ABHD4 SDF2 SENP5 MINK1 TUBB4B ZC3H3 HPS1 ARF1 ETFB DGKD HCST TMEM191C MAP1A ALOX12 SRGAP2 RAB1B RAB37 WBP2 ADHFE1 KCNE3 MRPL37 CHMP1A RRAGD GNPTG SLC44A2 NUP85 DMD TMEM120A TONSL TINF2 PEF1
Column: mmc1.pdf-63-ENSG00000243554

Genes (23): DNAH12 EPC1 C1orf50 YWHAZ PSMD6 FRMD4B AIF1 IMMP2L HACD4 ST7 PGAM4 ENAH NDUFB3 CREM ATP5F1E LIMS4 RAPGEF2 SFT2D1 TNRC6A VRK2 MEAF6 TMEM50A SMAP1
Column: mmc1.pdf-63-ENSG00000248648

Genes (38): NAPG TIRAP DNAL4 ARPC4 HLA-A PRR7 LYL1 TMEM222 FLOT1 H4C12 GTPBP1 ANO8 MPIG6B ADRM1 TSPAN32 SLC10A3 HLA-B RILP CDK9 MYOM2 PYGO2 EIF6 H2AC16 R3HDM4 POLG ZYX SAMD4B RNF208 ACTA1 MOSPD3 SLC39A3 CHTF8 TSPAN14 STXBP2 TADA3 WDTC1 GNB5 H3C12
Column: mmc1.pdf-64-ENSG00000109066

Genes (22): MRPL33 FXR1 SEPSECS MICOS10 PPP1R2B NDUFA1 CNOT2 CXCR4 H2AZ1 ZFP91 RTRAF POLE3 HNRNPA3 CETN2 ARHGAP21 DEF8 VRK1 MYCBP CALM2 CCAR1 DCAF8 MAP7D3
Column: mmc1.pdf-64-ENSG00000121964

Genes (25): PDGFC ULK1 PCNP ATF3 ZC3H6 HNRNPA1L3 COX7C NEMF CALM1 SMIM19 TAP2 RPS7 RNF214 FKBP1B ZNHIT1 NR1D1 GTF2H5 SIAH2 CCDC68 CCDC91 ZNF746 TMF1 POLR3G ITSN1 CHD9
Column: mmc1.pdf-65-ENSG00000256148

Genes (20): RPS27A ZNF468 ACP1 LYPLAL1 CFAP418 STMP1 CRBN MOB1B DCK DDX21 BCAS4 CCDC175 SEC22A APOL2 LUC7L3 TOP1 ATP5MK WEE1 DDX17 GRB14
Column: mmc1.pdf-66-ENSG00000231409

Genes (36): RNH1 ACTB IFITM3 TBCB LAPTM5 AKR7A2 ACADS MT1X S100A10 TUBB4B MPND CLN6 MINK1 MSRB2 HDAC1 ZNF346 FES LY6E PPP2R1A SDF4 ABLIM3 ZNF182 ADRM1 TYMP HCST NDRG3 STK40 STUB1 GPI GTPBP1 LGALS3BP TBL1X NDUFS8 UBE2I GCKR ST3GAL4
Column: mmc1.pdf-68-Unnamed_0

Genes (6): HPSE ADCY3 NAPG TESK1 CASP2 ARPC1A
Column: mmc1.pdf-69-MMP9

Genes (27): YWHAZ BCAS4 HSBP1 ATE1 FREM3 G0S2 NEDD1 EPG5 MYO9A SREK1IP1 ST3GAL6 CTNNAL1 ANXA1 KANSL1L SLC4A8 ANKRD28 GLYATL2 B4GALT6 AP1G1 AMD1 SLU7 WBP11 HEMGN HNRNPA3 LYPLAL1 ENAH WASHC1
Column: mmc1.pdf-70-Unnamed_0

Paper: PMC12013852
